Paper: PMC8184694
Source: Rummagene, which extracts columns of genes from supplementary tables. Genes are given as human symbols even where the study used another organism, and not in the table's order.

Column: JCMM-25-5811-s003.docx-0-Gene
Caption: analysis. Among the 540 DEGs, a total of 60 DEGs (P < .05, Table **S1**)  Table S1  Click here for additional data file
Genes (30): ADAM23 ADGRE1 APBB1IP CCL22 CCN1 CD1B CD38 CMKLR1 CXCL13 CXCL9 FCRLA FOXP3 GBP1 GBP4 GZMK ICAM3 IL16 ITGAL ITK LILRB2 MIXL1 MMRN1 MZB1 NCR3 RHOH SASH3 TNFRSF9 TRAF3IP3 TRAT1 ZBED2

Column: JCMM-25-5811-s003.docx-0-Gene_1
Caption: analysis. Among the 540 DEGs, a total of 60 DEGs (P < .05, Table **S1**)  Table S1  Click here for additional data file
Genes (30): ARHGAP20 CASS4 CD2 CD274 CD4 CD8A CD96 CXCL10 GBP5 ICOS IDO1 IKZF1 IL10RA IRF4 KLHDC7B LAX1 LRFN1 LY9 MEFV PLA2G2D PTAFR PYHIN1 RAB39B SELL SH2D1A SIRPB1 SLAMF1 SLAMF7 STX11 ZNF683
